Source: Rummagene, which extracts columns of genes from supplementary tables. Genes are given as human symbols even where the study used another organism, and not in the table's order.

Genes (7): BRF1, TTN, FBN1, EPG5, ACADSB, LAMA2, EPHA10
Column: mmc1.docx-0-Gene

Paper: PMC11804530
